Paper: PMC11494391
Source: Rummagene, which extracts columns of genes from supplementary tables. Genes are given as human symbols even where the study used another organism, and not in the table's order.

Column: main.nxml-Table_2-Protein
Genes (14): IL6R, ICAM2, MMP3, IL1R1, CCL2, TNFRSF1A, TNFRSF14, TNFSF13B, IL1R2, TNFRSF1B, ITGB2, IL17RA, MMP9, LTBR

Column: main.nxml-Table_3-Top_Protein
Genes (5): TNFRSF1A, CPA1, MMP3, TNFRSF1B, ITGB2

Column: main.nxml-Table_4-Protein_Outcome_Variable; mmc1.docx-3-Protein
Genes (6): TNFRSF14, TNFRSF1B, IL17RA, ICAM2, LTBR, TNFRSF1A

Column: mmc1.docx-0-Protein; mmc1.docx-1-Protein_Name
Genes (75): TFF3, GRN, TFPI, TNFRSF1A, SCGB3A2, CCL16, SPP1, CHI3L1, CTSZ, TRRAP, IGFBP7, CPA1, CD163, ALCAM, CXCL16, CHIT1, MMP3, TNFRSF1B, AZU1, TIMP4, VWF, SELP, CCL2, PLAUR, TREML2, CDH5, IL17RA, MMP2, PECAM1, CCL15, RARRES2, DLK1, FABP4, IL1R1, AXL, RETN, GP6, CPB1, PCSK9, FAS, LTBR, TNFRSF11B, TNFRSF10C, CNTN1, SPON1, CD93, CSTB, MPO, ANPEP, EGFR, EPHB4, TNFRSF14, GDF15, PGLYRP1, IL1R2, COL1A1, PLAT, MEPE, IL6R, MMP9, ITGB2, SELE, CCL24, TNFSF13B, IGFBP1, KLK6, HSPG2, PRTN3, CASP3, PI3, ICAM2, MB, PON3, SFTPD, CTSD
